Source: Rummagene, which extracts columns of genes from supplementary tables. Genes are given as human symbols even where the study used another organism, and not in the table's order.

Genes (17): ZPLD1, MX1, RIGI, IRF7, TMEM151B, IRF3, IFIH1, DHX58, IFNAR1, TSPAN10, STAT1, KLHL33, TRIM25, IL6, LOC102723407, IL2, TNFRSF1B
Column: ijms-25-00160.nxml--Gene
Caption: 30 s [50]. The qPCR primer sequences used in this experiment are provided in **Table 1**  Primers used in this studyEF1αMDA5LGP2IRF7IFNARRIG-ISTAT1TRIM25IRF3IL-10aIL-2TNFR2pIgRZPLD1TMEM151BKLHL33TSPAN10CYP28B1IgMIgTIL-6IL-8IL-1βMHC-IMX1

Paper: PMC10778588
